Source: Rummagene, which extracts columns of genes from supplementary tables. Genes are given as human symbols even where the study used another organism, and not in the table's order.

Genes (2446): A2M AAGAB AAK1 AAMP AAR2 AARS1 AASDHPPT AATF ABAT ABCA1 ABCB1 ABCB11 ABCB6 ABCC2 ABCE1 ABCF1 ABCF2 ABHD10 ABHD11 ABHD17A ABHD17B ABI1 ABR ABRAXAS2 ACAA1 ACAA2 ACADSB ACADVL ACAT1 ACAT2 ACBD3 ACE ACO2 ACOT13 ACOT7 ACP1 ACP2 ACSL1 ACSL3 ACSL5 ACSS3 ACTG1 ACTN1 ACTN4 ACTR10 ACTR1A ACTR1B ACTR2 ACTR3 ADAM10 ADAM17 ADAM9 ADAMTS13 ADAMTSL4 ADAR ADAT2 ADCY9 ADGRG6 ADH5 ADH6 ADK ADNP ADPRS ADSL ADSS2 AFP AGL AGR2 AGRN AGT AGTRAP AHCY AHNAK AHNAK2 AHSA1 AHSG AIFM2 AIMP1 AIP AK1 AKR1B1 AKR1B10 AKR1C1 AKR1C2 AKR1C3 AKR1D1 AKR7A3 ALB ALCAM ALDH16A1 ALDH18A1 ALDH1B1 ALDH1L1 ALDH2 ALDH3A1 ALDH4A1 ALDH5A1 ALDH7A1 ALDH8A1 ALDH9A1 ALDOB ALDOC ALOX12B AMBP AMDHD1 AMDHD2 ANAPC5 ANAPC7 ANGPTL2 ANGPTL3 ANGPTL4 ANKRD17 ANKRD28 ANLN ANO6 ANP32A ANP32B ANP32E ANPEP ANXA1 ANXA10 ANXA11 ANXA6 ANXA7 AOX1 AP1B1 AP1G1 AP1M1 AP1S1 AP2A1 AP2A2 AP2M1 AP2S1 AP3B1 AP3D1 AP3S1 APAF1 APEX1 API5 APLP2 APOA1 APOA2 APOA4 APOA5 APOB APOC3 APOE APOF APOH APOL2 APOM APP APPL2 APRT AQR ARAP1 ARF1 ARF3 ARF4 ARF5 ARF6 ARFGAP1 ARFGAP2 ARFGEF2 ARFIP1 ARFIP2 ARHGAP1 ARHGAP17 ARHGAP18 ARHGAP5 ARHGDIB ARHGEF10L ARHGEF16 ARID1A ARID3A ARIH1 ARIH2 ARL1 ARL6IP5 ARL8B ARMC10 ARMC8 ARMCX3 ARPC1B ARPC2 ARPC3 ARPC5 ARPC5L ARRB1 ARRDC1 ASAH2 ASAP1 ASCC3 ASF1A ASGR1 ASH2L ASNS ASPH ASPN ASPSCR1 ATAD2 ATG3 ATG4B ATG5 ATG7 ATG9A ATL2 ATL3 ATM ATP11A ATP11C ATP12A ATP1A1 ATP1B1 ATP1B3 ATP2B1 ATP2C1 ATP6AP2 ATP6V0A2 ATP6V0D1 ATP6V0D2 ATP6V1A ATP6V1B2 ATP6V1C1 ATP6V1H ATP7B ATR ATRN ATXN10 ATXN2 ATXN2L AURKA AURKB B2M B3GALNT1 B3GAT3 B4GALT1 B4GALT4 BABAM2 BAG2 BAIAP2L1 BANF1 BARHL2 BCAP29 BCAP31 BCAT1 BCAT2 BCCIP BCLAF1 BDH2 BECN1 BGN BIN1 BIRC6 BLMH BLVRA BMP1 BMPR1A BNIP3 BOP1 BPHL BPIFB2 BPNT2 BRCC3 BRI3 BRK1 BROX BRWD3 BST2 BTN2A1 BUB3 BYSL BZW2 C1QBP C1S C2orf72 C4BPA C5 C8B C8orf82 CA12 CA9 CACNA2D1 CACYBP CAD CALML5 CALU CAMK2D CAND1 CANT1 CANX CAP1 CAPN5 CAPN7 CAPNS1 CAPRIN1 CAPZA1 CAPZA2 CAPZB CARHSP1 CARM1 CARMIL1 CARS1 CASK CASP6 CASTOR2 CAT CAV1 CAV2 CAVIN1 CAVIN3 CBFB CBR1 CBX3 CC2D1A CCAR1 CCAR2 CCDC22 CCDC50 CCDC6 CCDC93 CCL20 CCN2 CCT3 CCT4 CCT6A CCT6B CCT7 CCT8 CD109 CD151 CD276 CD2AP CD36 CD44 CD46 CD59 CD63 CD7 CD81 CD9 CD99 CDA CDC16 CDC23 CDC27 CDC37 CDC40 CDC42BPB CDC42SE2 CDC50A CDH1 CDH15 CDH17 CDHR2 CDIP1 CDK5 CDK5RAP3 CDK6 CDK7 CEACAM1 CELF1 CEMIP CEMIP2 CENPF CENPV CEP15 CEP290 CEP55 CERT1 CES1 CHAF1B CHD4 CHERP CHID1 CHL1 CHM CHMP1A CHMP1B CHMP2A CHMP2B CHMP3 CHMP4B CHMP4C CHMP5 CHMP6 CHORDC1 CHRAC1 CHST13 CHST3 CIAO1 CIB1 CKAP5 CLCN5 CLCN6 CLCN7 CLDN12 CLDN6 CLEC11A CLIC1 CLIC2 CLIC3 CLIC4 CLINT1 CLN3 CLNS1A CLPB CLPP CLSTN1 CLTA CLTB CLTC CLTCL1 CLU CLUH CMAS CMBL CMPK1 CMTR1 CNBP CNDP2 CNN2 CNNM3 CNOT1 CNOT10 CNOT11 CNOT7 CNOT9 CNP CNTN1 COASY COG1 COG2 COG3 COG4 COG5 COG6 COG7 COL15A1 COL18A1 COL1A1 COL1A2 COL2A1 COL6A1 COL6A2 COL9A3 COLEC10 COLGALT1 COMMD5 COMMD9 COMP COMT COPA COPB1 COPB2 COPE COPG2 COPS2 COPS3 COPS4 COPS5 COPS6 COPS7A COPS7B COPS8 COPZ1 CORO1A CORO1C CORO2A COTL1 CP CPD CPE CPN1 CPN2 CPNE1 CPNE3 CPNE8 CPNE9 CPOX CPPED1 CPSF1 CPSF2 CPSF3 CPSF6 CPSF7 CPVL CRABP2 CRAT CRIP2 CRKL CRLF3 CROCC CRTAP CRYM CRYZ CRYZL1 CS CSE1L CSK CSPG4 CST3 CST5 CSTA CSTB CSTF1 CSTF3 CTBP1 CTBP2 CTDSPL CTNNA1 CTNNAL1 CTNNB1 CTNNBL1 CTPS1 CTPS2 CTR9 CTSB CTSC CTSF CTSH CTSZ CTTN CUL1 CUL2 CUL3 CUL4A CUL4B CUL5 CUL7 CUTA CUTC CWF19L1 CX3CL1 CXADR CYB5R3 CYFIP1 CYFIP2 CYP51A1 DAAM1 DAG1 DARS1 DBN1 DBNL DBR1 DCAF1 DCAF11 DCAF13 DCAF7 DCPH1 DCPS DCTD DCTN4 DCTN5 DCUN1D5 DCXR DDAH1 DDB1 DDC DDR1 DDX1 DDX17 DDX18 DDX20 DDX21 DDX23 DDX27 DDX39B DDX3X DDX3Y DDX42 DDX46 DDX6 DEK DENR DERA DHCR7 DHRS2 DHX15 DHX29 DHX36 DHX38 DHX9 DIABLO DIAPH1 DIAPH2 DICER1 DIP2A DIP2B DIPK2B DIS3L2 DKC1 DKK1 DKK3 DLG1 DMBT1 DNAH6 DNAJA2 DNAJB1 DNAJB11 DNAJB4 DNAJC13 DNAJC3 DNAJC7 DNM1 DNM1L DNM2 DNM3 DNMT1 DNPEP DNPH1 DOCK11 DOCK4 DOCK7 DPEP1 DPH5 DPP4 DPP9 DPYSL2 DPYSL3 DRG1 DRG2 DSG1 DSG2 DST DTD1 DUSP3 DUSP9 DYNC1H1 DYNC1I2 DYNC1LI2 DYNLT1 DYNLT3 ECE1 ECHDC1 ECHS1 ECM1 EDC3 EDC4 EEF1A1 EEF1A2 EEF1D EEF1G EEF2 EFEMP1 EFNB1 EGFR EHBP1 EHBP1L1 EHD1 EHD2 EHD3 EHD4 EIF2A EIF2B1 EIF2B2 EIF2B3 EIF2B4 EIF2B5 EIF2S1 EIF2S2 EIF3D EIF3E EIF3F EIF3G EIF3I EIF3K EIF3L EIF3M EIF4A1 EIF4A2 EIF4E EIF5 EIF5B EIF6 EIPR1 ELAC2 ELAVL1 ELMO2 ELOB ELOC ELP2 ELP3 EMG1 EMILIN1 EML1 EML2 EML3 EML4 ENDOD1 ENO1 ENO2 ENO3 ENOPH1 ENPP1 ENTPD2 ENTPD5 EPB41 EPB41L2 EPCAM EPHA2 EPHB4 EPHX1 EPPK1 EPRS1 EPS15 EPS15L1 EPS8 EPS8L2 ERBB3 ERCC3 ERH ERO1A ERP44 ESD ETF1 ETFA ETFB EVA1A EVA1B EWSR1 EXOC1 EXOC2 EXOC4 EXOC6B EXOC8 EXOSC1 EXOSC10 EXOSC2 EXOSC3 EXOSC4 EXOSC5 EXOSC6 EXOSC7 EXOSC9 EXT1 EXT2 F10 F11 F11R F13A1 F2 F2R F2RL1 F5 FABP1 FABP5 FADD FAH FAM114A1 FAM120A FAM169A FAM20C FAM3C FAM91A1 FAP FARP1 FARSB FASN FAT1 FAT4 FBL FBLN1 FBXO2 FBXO22 FBXO3 FBXO6 FCGBP FDFT1 FDPS FDXR FEN1 FERMT3 FGA FGFR4 FGFRL1 FH FHL1 FIS1 FKBP1A FKBP4 FKBP5 FKBP9 FLAD1 FLII FLNC FLOT1 FLT4 FLVCR1 FMNL2 FMOD FMR1 FN1 FN3K FN3KRP FNTA FPGT FRAS1 FRK FRRS1 FRYL FSCN1 FTCD FTH1 FTO FTSJ1 FTSJ3 FUCA2 FUS FXR1 FXYD1 FZD5 G3BP2 G6PD GAA GAK GAL3ST1 GALE GALK2 GALNT1 GALNT10 GALNT2 GALNT7 GAN GAPDH GAPVD1 GAR1 GART GATAD2B GBA1 GBE1 GBF1 GBP2 GCLC GCLM GCNT3 GDA GDF15 GDI1 GDI2 GEMIN4 GEMIN5 GET3 GFM1 GFM2 GFPT1 GFUS GGA2 GGH GGPS1 GID8 GINM1 GINS1 GIPC1 GIPC2 GIT1 GJB1 GLA GLB1 GLDC GLG1 GLMN GLMP GLOD4 GLRX GLRX3 GLT8D1 GMDS GMFG GMPPA GMPPB GMPR2 GMPS GNA11 GNA13 GNAI3 GNAQ GNB1 GNB2 GNE GNG12 GNPNAT1 GOLGA3 GOLGA7 GOLGB1 GOLIM4 GOLPH3 GORASP2 GP1BB GPC1 GPD1 GPD1L GPHN GPI GPLD1 GPN3 GPRC5A GPRC5C GPS1 GPT2 GPX2 GPX3 GRB2 GRHPR GRN GSK3B GSPT1 GSPT2 GSTA3 GSTM3 GSTP1 GSTZ1 GTF2I GTF3C1 GTF3C3 GTF3C4 GTF3C5 GYS1 H3C15 HABP2 HADH HADHA HADHB HARS1 HAT1 HBA2 HBS1L HCFC1 HDAC1 HDAC2 HDC HDGF HDLBP HEATR1 HEATR5B HECTD1 HECTD3 HEPACAM HERC4 HEXA HEXB HGD HGS HIKESHI HINT1 HINT2 HIP1 HIP1R HK1 HLA-A HLA-C HMCN2 HMGCL HMGCS1 HMOX1 HNRNPA0 HNRNPAB HNRNPDL HNRNPH1 HNRNPH2 HNRNPK HNRNPL HNRNPLL HOOK1 HPD HPGD HPN HPRT1 HS2ST1 HSD17B10 HSD17B11 HSD17B4 HSDL2 HSP90AB1 HSPA13 HSPA4L HSPBP1 HSPD1 HSPG2 HSPH1 HTATIP2 HTATSF1 HTRA1 HUWE1 HYOU1 IARS2 IBA57 ICAM1 IDE IDH2 IDI1 IER3IP1 IFI16 IFI35 IFITM2 IFITM3 IFNGR1 IFRD1 IGBP1 IGF2 IGF2BP1 IGF2BP2 IGF2BP3 IGF2R IGFALS IGFBP1 IGSF1 IGSF8 IL17RB IL18 IL32 IL38 IL4R IL6ST ILF2 ILF3 IMPA1 IMPA2 IMPDH2 INF2 INHBB INHBE INPP1 INPP5D INSR INTS13 INTS14 INTS2 INTS3 INTS4 INTS5 INTS7 INTS9 IPO11 IPO4 IPO7 IPO9 IQGAP2 IRAK2 IREB2 ISG15 ISOC2 IST1 ISYNA1 ITCH ITGA1 ITGA2 ITGA2B ITGA3 ITGA5 ITGA6 ITGAV ITGB1 ITGB3 ITGB4 ITGB5 ITGB6 ITIH2 ITIH3 ITM2B ITM2C ITPA ITSN2 JAG1 JAK1 JTB JUP KARS1 KATNAL2 KATNB1 KCMF1 KDELR2 KDM1A KHDRBS1 KHSRP KIAA0319L KIAA2013 KIDINS220 KIF11 KIF27 KIFBP KIRREL1 KLC4 KNTC1 KPNA1 KPNA2 KPNA3 KPNA4 KPNB1 KPTN KRT1 KRT18 KRT9 KTN1 KYAT1 KYNU L3HYPDH LACTB2 LAMA5 LAMB1 LAMC1 LAMP1 LAMP2 LAMTOR1 LAMTOR2 LAMTOR3 LAMTOR5 LANCL1 LANCL2 LARP1 LARP4 LARS1 LAS1L LASP1 LCAT LCMT1 LDHB LDLR LGALS1 LGALS3BP LGALS4 LGALSL LGR4 LHFPL2 LIMK2 LIMS1 LIPA LIPC LLGL2 LMAN1 LMAN2 LMAN2L LMBRD1 LMCD1 LMNA LMNB1 LMO7 LNPEP LONP1 LOX LOXL2 LPP LRBA LRP1 LRP10 LRP4 LRPPRC LRRC1 LRRC47 LRRFIP1 LRRK1 LRSAM1 LSM1 LSM12 LSM2 LSM3 LSM4 LSM6 LSM8 LSR LSS LTA4H LTBP1 LUC7L LUC7L2 LYN LYPLA1 LYPLA2 LYPLAL1 LYZ LZTFL1 M6PR MACF1 MACROH2A1 MAEA MAGED2 MAN1A1 MAN2A1 MANBA MAP1S MAP2K1 MAP4 MAP4K3 MAP4K4 MAPK1 MAPK14 MAPK15 MAPK1IP1L MAPK9 MAPRE1 MAPRE2 MARCKS MARCKSL1 MARS2 MASP1 MASP2 MAT1A MAT2A MAT2B MAVS MBD3 MBTPS1 MCAT MCFD2 MCM2 MCM4 MCM5 MCM6 MCM7 MCMBP MCTS1 MDFIC MDH2 MDK MDN1 ME1 ME2 MED1 MED18 MED23 MEMO1 MEP1A MET METAP2 METRNL METTL1 METTL3 MFAP2 MFAP4 MFGE8 MGAT1 MGAT2 MGMT MGRN1 MGST2 MID1 MIF MINK1 MITD1 MKNK1 MMP14 MMP2 MMS19 MOCOS MON2 MOV10 MPG MPI MPO MPST MPZL1 MRC2 MRE11 MRI1 MSH2 MSRA MSTO1 MTA1 MTA2 MTAP MTHFD1 MTM1 MTMR12 MTMR2 MTOR MTREX MTTP MTX2 MUC13 MUC5AC MVD MVK MVP MXRA8 MYBBP1A MYH10 MYH14 MYH9 MYL6 MYLK MYO1B MYO1C MYO5B MYO5C MYO6 MYOF MYORG MYRF NAA10 NAA50 NAALADL1 NAE1 NAGA NAGK NAGPA NAP1L1 NAP1L4 NAPA NAPG NAPRT NARS1 NASP NAT1 NAT10 NAXE NBR1 NCAM2 NCAPD2 NCAPH NCBP1 NCBP2 NCKAP1 NCOA4 NDFIP1 NDFIP2 NDRG2 NDRG3 NDUFAB1 NDUFS1 NDUFS2 NDUFV1 NECTIN2 NEDD1 NEDD4 NEDD4L NEK9 NELFB NEO1 NEU1 NF1 NFKB1 NHERF1 NID1 NINJ1 NIP7 NIT1 NLE1 NLN NMD3 NME1 NMI NMT1 NOC2L NOC4L NOL11 NOL3 NOL6 NOL9 NONO NOP14 NOP2 NOP56 NOP58 NOTCH1 NOTCH2 NOTCH3 NOTUM NPC1 NPEPL1 NPEPPS NPLOC4 NPM1 NPM3 NPNT NQO1 NQO2 NRBP1 NRDC NSF NSMAF NSUN2 NT5C2 NT5DC1 NT5E NTN4 NUBP1 NUCB1 NUCLEOLIN NUDC NUDCD1 NUDCD2 NUDT16L1 NUDT19 NUDT2 NUDT21 NUDT5 NUMB NUP214 NUP37 NUP43 NUP85 NUP88 NUP93 NUTF2 OAF OAS1 OAS3 OAT OCLN OCRL OGA OGFOD1 OGN OGT OIT3 OLFML3 OPA1 OPLAH OSBP OSBP2 OSBPL3 OSGEP OSMR OTUD7B OTULIN OVCA2 OXSM OXSR1 P2RX4 P3H1 P4HA1 P4HB PA2G4 PABPC1 PABPC4 PACSIN2 PACSIN3 PAF1 PAFAH1B1 PAFAH1B3 PAH PAICS PAK1IP1 PAK2 PAPSS1 PAPSS2 PARN PARP1 PARP4 PARVA PARVB PBDC1 PC PCBP1 PCBP2 PCDH12 PCDH18 PCDHGC3 PCIF1 PCK2 PCM1 PCMT1 PCNA PCOLCE PCOLCE2 PCSK5 PCSK6 PCSK9 PCYOX1 PCYOX1L PCYT2 PDCD4 PDCD6 PDE12 PDE5A PDHB PDIA3 PDIA6 PDILT PDLIM5 PDS5A PDS5B PDXDC1 PDXP PDZK1 PEA15 PECR PEF1 PEG10 PELP1 PEPD PES1 PFAS PFDN2 PFDN4 PFDN5 PFKL PFKM PFKP PFN1 PFN2 PGAM4 PGAM5 PGAP6 PGD PGGT1B PGLS PGM1 PGM2L1 PGM3 PGM5 PGP PGPEP1 PHF5A PHIP PHKA2 PHKB PHYHIPL PI4K2A PI4K2B PI4KB PIK3C2A PIK3CB PIK3R1 PIK3R4 PIP4P1 PITPNB PITRM1 PKLR PKP2 PLA2G2D PLAA PLAUR PLCXD1 PLD1 PLD3 PLEC PLEK PLEKHB2 PLIN3 PLK1 PLOD1 PLOD2 PLOD3 PLP2 PLPP3 PLRG1 PLS1 PLS3 PLSCR1 PLTP PLVAP PLXDC2 PLXNA2 PLXNB2 PM20D2 PMM2 PMPCA PMVK PNPT1 POFUT1 POFUT2 POLD1 POLD2 POLE3 POLR1A POLR1B POLR1C POLR2A POLR2B POLR2C POLR2E POLR2G POLR2H POLR2L POLR3A POLR3C POLR3E PON2 POSTN PPA2 PPAT PPCS PPIC PPID PPIH PPIL1 PPIL4 PPM1A PPM1B PPM1F PPM1G PPM1H PPME1 PPP1CA PPP1CC PPP1R12A PPP1R7 PPP1R8 PPP2CA PPP2CB PPP2R1A PPP2R2A PPP2R5A PPP2R5D PPP3CA PPP4C PPP4R1 PPP5C PPP6C PPT1 PPWD1 PRCP PRDX1 PRDX3 PREP PRIM1 PRIM2 PRKAA1 PRKACG PRKAG1 PRKAR2A PRKCD PRKCI PRKCSH PRKDC PRKRA PRMT1 PRMT3 PRMT5 PRMT8 PRMT9 PRNP PROCR PROX1 PRPF19 PRPF31 PRPF4 PRPF40A PRPF6 PRPF8 PRPS1 PRPS2 PRPSAP1 PRPSAP2 PRRC1 PRSS23 PRUNE1 PSAP PSAT1 PSEN1 PSMA2 PSMA3 PSMA4 PSMA5 PSMA6 PSMA7 PSMB1 PSMB2 PSMB3 PSMB4 PSMB5 PSMB6 PSMB7 PSMC1 PSMC2 PSMC3 PSMC4 PSMC5 PSMD1 PSMD10 PSMD11 PSMD12 PSMD13 PSMD14 PSMD3 PSMD4 PSMD5 PSMD6 PSMD7 PSME1 PSME2 PSME4 PSMG1 PSMG2 PSPC1 PTBP1 PTER PTGES2 PTGES3 PTGFRN PTK2B PTK7 PTPA PTPN1 PTPN11 PTPN23 PTPN6 PTPRA PTPRM PTRH2 PTTG1IP PURB PUS1 PUS7 PVR PWP1 PXN PYCR3 PYGB PYGL PZP QDPR QNG1 QPCT QSOX2 QTRT1 QTRT2 RAB10 RAB12 RAB14 RAB17 RAB18 RAB1A RAB1B RAB20 RAB21 RAB22A RAB27B RAB35 RAB3A RAB3GAP1 RAB3GAP2 RAB43 RAB4A RAB5A RAB5B RAB5C RAB7A RAB8A RAB8B RAB9A RABAC1 RABGGTA RABGGTB RABL6 RACK1 RAD23B RAD50 RAE1 RALA RALB RALY RAN RANBP1 RANBP10 RANBP2 RANBP9 RANGAP1 RAP1A RAP1B RAP1GDS1 RAP2A RAP2C RARS1 RASA3 RAVER1 RBBP4 RBBP7 RBM14 RBM15 RBM25 RBP4 RBX1 RCC1 RCC2 RCN3 RDX RECQL REEP5 REEP6 RELA RELL1 RELN RENBP REPIN1 RETREG3 RFC2 RFC3 RFC4 RFC5 RFFL RHOB RHOC RHOF RHOU RIC8A RIF1 RIOX2 RNF128 RNF13 RNF167 RNF20 RNF213 RNF40 RNH1 RNMT RNPEP RO60 ROCK1 ROCK2 RP2 RPA1 RPA2 RPA3 RPE RPL10 RPL10A RPL11 RPL12 RPL13 RPL14 RPL15 RPL18 RPL18A RPL19 RPL21 RPL22 RPL23 RPL27 RPL28 RPL30 RPL31 RPL32 RPL35A RPL37A RPL38 RPL4 RPL5 RPL6 RPL8 RPL9 RPLP1 RPLP2 RPP30 RPP40 RPRD1B RPRD2 RPS11 RPS12 RPS13 RPS14 RPS15A RPS16 RPS17 RPS18 RPS19 RPS20 RPS23 RPS24 RPS25 RPS3 RPS3A RPS4X RPS4Y1 RPS5 RPS6KA1 RPS6KA3 RPS7 RPS8 RPS9 RPTOR RPUSD2 RRAS2 RRBP1 RRM1 RRP12 RRP9 RSL1D1 RSU1 RTCA RTCB RTN3 RTN4 RTRAF RUFY1 RUVBL1 RUVBL2 S100A1 S100A10 S100A13 S100A14 S100A3 S100A4 S100A6 S100A7 S100P SAE1 SAMD9L SAMHD1 SAP18 SARDH SART3 SBDS SBNO1 SCAMP1 SCAMP2 SCAMP3 SCAMP4 SCARB1 SCARB2 SCCPDH SCFD1 SCIN SCLY SCPEP1 SCRN1 SCRN2 SCYL1 SCYL2 SDC1 SDC2 SDCBP SDCBP2 SDF4 SDHA SDHB SEC13 SEC16A SEC22B SEC23A SEC23B SEC23IP SEC24A SEC24B SEC24C SEC24D SEH1L SEMA3A SEMA3B SEMA3F SEMA3G SEMA6D SEMA7A SEPHS2 SERINC1 SERINC3 SERINC5 SERPINA1 SERPIND1 SERPINE1 SERPINE2 SERPINF1 SERPINH1 SETD3 SETD7 SF3A1 SF3A2 SF3A3 SF3B1 SF3B3 SF3B4 SF3B5 SF3B6 SFN SFPQ SFT2D3 SGTA SH2D4A SH3BP4 SH3GL1 SH3GLB1 SHC1 SHMT1 SIL1 SIN3A SIPA1 SIRT3 SIRT5 SKIC3 SKIC8 SKP1 SLC11A2 SLC12A4 SLC16A1 SLC16A3 SLC17A5 SLC1A2 SLC1A4 SLC1A5 SLC20A1 SLC20A2 SLC23A2 SLC25A13 SLC25A3 SLC29A1 SLC29A3 SLC2A1 SLC2A2 SLC30A1 SLC30A10 SLC35B2 SLC35F5 SLC38A1 SLC38A2 SLC38A3 SLC38A5 SLC38A7 SLC39A14 SLC39A4 SLC3A2 SLC43A1 SLC44A1 SLC47A1 SLC4A2 SLC4A7 SLC6A11 SLC6A14 SLC6A6 SLC7A1 SLC7A2 SLK SMARCA1 SMARCA5 SMARCC1 SMARCC2 SMARCD1 SMARCD2 SMARCE1 SMC3 SMC4 SMCHD1 SMG1 SMG8 SMIM1 SMOC1 SMPD1 SMS SMU1 SMYD5 SNAP23 SNAPIN SND1 SNF8 SNRNP200 SNRPA1 SNRPB2 SNRPD1 SNRPD2 SNRPD3 SNRPE SNRPF SNTB1 SNTB2 SNU13 SNX1 SNX17 SNX2 SNX27 SNX4 SNX5 SNX6 SNX8 SNX9 SORL1 SORT1 SPAG9 SPARC SPART SPG21 SPINT1 SPON2 SPP2 SPR SPRY4 SPRYD4 SPTBN1 SPTLC1 SRC SRI SRM SRP54 SRP68 SRPK1 SRPK2 SRPX2 SRRM1 SRRT SRSF1 SRSF7 SSB SSBP1 SSC4D SSC5D SSRP1 ST3GAL1 ST6GAL1 ST8SIA4 STAM STAM2 STAMBP STARD10 STARD3 STAT3 STC2 STEAP2 STEAP3 STK11IP STK3 STK39 STOM STRAP STRN STRN3 STUB1 STX12 STX6 STX7 STX8 STXBP1 STXBP2 STXBP3 SUCLG2 SULT1A2 SULT1C2 SULT1E1 SULT2A1 SUMO1 SUPT16H SUPT5H SUPT6H SURF4 SUSD6 SVEP1 SVIP SWAP70 SYNCRIP SYNGR2 SYPL1 SYT17 TAF15 TAGLN2 TALDO1 TAOK3 TARS1 TATDN1 TAX1BP1 TAX1BP3 TBC1D13 TBC1D23 TBC1D24 TBC1D5 TBCB TBCD TBCE TBK1 TBL1XR1 TBL2 TBL3 TCAF1 TCIRG1 TCOF1 TCP1 TDP2 TEP1 TES TEX10 TEX46 TF TFPI TFR2 TFRC TGFB1 TGFBI TGFBR2 TGFBR3 TGOLN2 THADA THBS1 THBS2 THBS3 THBS4 THG1L THOC1 THOC2 THOC3 THOC6 THOP1 THRAP3 THYN1 TIGAR TIMM50 TIMP1 TIMP3 TINAGL1 TJP2 TK1 TKT TLN1 TM4SF5 TM7SF3 TM9SF1 TM9SF2 TM9SF4 TMED10 TMED9 TMEM106A TMEM106B TMEM127 TMEM165 TMEM179B TMEM181 TMEM192 TMEM45B TMEM51 TMEM59 TMEM87A TMEM87B TMPO TMT1A TNFRSF10A TNFRSF10B TNFRSF10D TNFRSF1A TNFRSF21 TNPO1 TNPO3 TNXB TOLLIP TOM1 TOM1L1 TOMM34 TOMM70 TOP1 TOP2A TOP2B TOR1B TOR3A TOR4A TP53RK TPBG TPMT TPP1 TPP2 TPRKB TPT1 TRAF2 TRAF4 TRAP1 TRAPPC11 TRAPPC4 TRAPPC6B TRIM14 TRIM16 TRIM21 TRIM23 TRIM25 TRIM27 TRIM28 TRIM47 TRIM64C TRMT1 TRMT11 TRMT6 TRNT1 TRPC4AP TRPV2 TRRAP TSG101 TSLIG1 TSLIG3A TSLIG3B TSN TSPAN1 TSPAN14 TSPAN4 TSPAN6 TSPAN8 TSPAN9 TST TTL TTLL12 TTYH3 TUBA1B TUBA1C TUBA4A TUBAL3 TUBB2A TUBB3 TUBB4A TUBB6 TUBB8 TUBGCP2 TUBGCP3 TUBGCP4 TUBGCP5 TUBGCP6 TUFM TWF1 TWF2 TXN TXNRD1 TYMS U2AF2 U2SURP UAP1 UAP1L1 UBA2 UBA5 UBA6 UBE2C UBE2G1 UBE2I UBE2M UBE2O UBE2Z UBE3A UBE4A UBE4B UBR1 UCHL3 UCHL5 UFL1 UGDH UGGT1 UGP2 UMAD1 UMPS UNC45A UPF1 UPF2 UPP1 UQCRC1 UQCRC2 UROD USO1 USP10 USP14 USP15 USP24 USP3 USP34 USP39 USP4 USP47 USP5 USP7 USP8 USP9X UTP15 UTP18 UTP25 UTP3 UTP4 UTRN UTS2 UXS1 VAC14 VAMP5 VAMP8 VANGL1 VAPA VARS1 VASN VASP VAT1 VAV2 VBP1 VCAM1 VIL1 VLDLR VNN1 VNN2 VPS13C VPS13D VPS25 VPS26A VPS26B VPS26C VPS28 VPS33A VPS37B VPS37C VPS45 VPS4A VPS4B VPS51 VPS52 VPS53 VSIG10L VTA1 VTI1A VTI1B VTN WARS1 WASF2 WASHC4 WASHC5 WBP2 WDFY1 WDR12 WDR13 WDR18 WDR26 WDR33 WDR36 WDR4 WDR43 WDR48 WDR5 WDR75 WDR77 WNK1 WNT5A WRAP53 WWP2 XPNPEP1 XPO1 XPO5 XPO6 XPO7 XPOT XPR1 XRCC5 XRCC6 XRN2 XTBD1 XYLB YARS1 YBX1 YEATS4 YES1 YIPF2 YIPF3 YIPF4 YIPF5 YIPF6 YWHAG YWHAH YWHAQ YWHAZ ZC3HAV1 ZC3HAV1L ZCCHC3 ZCCHC8 ZDHHC20 ZDHHC9 ZFPL1 ZNF326 ZNF622 ZPR1 ZRANB2 ZW10 ZWILCH ZYX ZZEF1
Column: ADVS-7-2002157-s002.xlsx-proteinGroups_Judy_exosomes_Jun-Gene_names
Caption: Supplemental Table 1  Click here for additional data file

Paper: PMC7640351
